Paper: PMC3847326
Gene lists read by software from the paper's tables and supplementary files (Rummagene). Names were converted to human gene symbols, whatever the organism studied; row order is not kept.

Column: cddis2013450a.pdf-1-FUT4
Genes (5): FUT5, FUT6, FUT7, FUT8, FUT9
